Paper: PMC3616220
Gene lists read by software from the paper's tables and supplementary files (Rummagene). Names were converted to human gene symbols, whatever the organism studied; row order is not kept.

Column: 10585_2012_9552_MOESM2_ESM.docx-0-Gene_symbol
Caption: Supplementary material 2 (DOCX 46 kb)
Genes (13): MET, CD44, JAG1, GREM2, SOX17, NRCAM, FN1, MMP2, TCF4, ID2, FGF18, FLT1, LEF1

Column: 10585_2012_9552_MOESM2_ESM.docx-0-Gene_symbol_1
Caption: Supplementary material 2 (DOCX 46 kb)
Genes (12): MMP26, BMP4, RUNX2, FGF9, TCF7, PTTG1, JUN, CD44, PPARD, FGF18, AXIN2, GREM2

Column: 10585_2012_9552_MOESM1_ESM.docx-0-Gene_Symbol
Caption: Supplementary material 1 (DOCX 61 kb)
Genes (13): CD44, FN1, CLDN1, BMP4, EDN1, FGF9, DKK1, AXIN2, CCND1, BIRC5, FGF20, FLT1, FGF18

Column: 10585_2012_9552_MOESM1_ESM.docx-0-Gene_Symbol_1
Caption: Supplementary material 1 (DOCX 61 kb)
Genes (19): MYCBP, MMP2, MYC, MMP7, LBH, L1CAM, JUN, MET, JAG1, ID2, MMP9, FZD7, LEF1, MYCN, FOSL1, GREM2, FN1, MMP26, FST

Column: 10585_2012_9552_MOESM1_ESM.docx-0-Gene_Symbol_2
Caption: Supplementary material 1 (DOCX 61 kb)
Genes (15): NRCAM, NOS2, WNT3, NANOG, TCF4, PLAUR, RUNX2, TIAM1, NKX2-1, MYCN, TCF7, PTTG1, PPARD, SNAI1, SOX17
